Paper: PMC12637951
Gene lists read by software from the paper's tables and supplementary files (Rummagene). Names were converted to human gene symbols, whatever the organism studied; row order is not kept.

Column: pone.0336438.s003.pdf-7-Unnamed_0
Genes (8): ATF6B, CHMP2B, EGF, GAS1, MMP7, MSMB, PLG, TAPBP

Column: pone.0336438.s003.pdf-8-Gene
Genes (7): CHMP2B, EGF, GAS1, MMP7, MSMB, PLG, TAPBP
